Source: Rummagene, which extracts columns of genes from supplementary tables. Genes are given as human symbols even where the study used another organism, and not in the table's order.

Genes (17): CDH1 CDC73 VHL PDGFRA FLT3 APC PTCH1 BRCA2 PAK5 NOTCH1 HRAS FBXW7 KRAS CDKN2A JAK2 WT1 RB1
Column: PurshouseMCS001362.nxml--Gene
Caption: BRCA2 germline variants were identified. A summary of the mutation analysis is shown in **Table 1**  Mutation analysis of tumor genetic sequenceCDC73VHLPDGFRAC-KITNFKBFBXW7PIK3RaAPCJAK2CDKN2APTCH1NOTCH1PTENaHRASWT1KRASFLT3BRCA2RB1CDH1TP53aPAK7

Paper: PMC5411692
